Gene lists read by software from the paper's tables and supplementary files (Rummagene). Names were converted to human gene symbols, whatever the organism studied; row order is not kept.

Genes (22): CAV1, RGS5, SCUBE2, ARNT, IFNGR1, XRCC3, BAX, CFH, NQO1, PLK1, POLB, ROS1, ESR1, MBL2, PTEN, MX1, TERF1, SLC23A1, AMACR, IL12A, PARP1, LIPC
Column: v1.xml-Table_2-Gene

Paper: PMC2783799
